Paper: PMC6039343
Gene lists read by software from the paper's tables and supplementary files (Rummagene). Names were converted to human gene symbols, whatever the organism studied; row order is not kept.

Column: 12079_2018_Article_456.nxml--Gene
Caption: factor gene set (Ashburner et al. 2000), and seven transcription factors were identified (Table **3**)  Differentially expressed genes encoding transcription factors in hyperoxic versus normoxic culturesCEBPGFOXA3ONECUT2ESRRGTSC22D3HSF4ANKRD30A
Genes (10): COL28A1 SLC10A1 REG3G LDHB NHERF4 FOLR1 SPINT3 CYP4B1 ANKRD30A KRT6A

Column: 12079_2018_Article_456.nxml--Transcription_factor
Genes (7): ESRRG FOXA3 TSC22D3 CEBPG ANKRD30A ONECUT2 HSF4
